Paper: PMC10338491
Source: Rummagene, which extracts columns of genes from supplementary tables. Genes are given as human symbols even where the study used another organism, and not in the table's order.

Column: 41598_2023_36820_MOESM1_ESM.pdf-0-Name_of
Caption: 15 days after treatment (Fig. 3B). Upon further analysis of VDS score data (Table **S2**)  Supplementary Information
Genes (10): THY1, NT5E, LCN2, PTPRC, GAPDH, IL10, CD34, CST3, IL4, IL6
